Paper: PMC4004598 (part 1 of 2)
Gene lists read by software from the paper's tables and supplementary files (Rummagene). Names were converted to human gene symbols, whatever the organism studied; row order is not kept.

Column: 1493.nxml--Candidate; supp_E14-02-0733v1_mc-E14-02-0733-s01.xlsx-Suppl_Table_3-Unnamed_10
Caption: lamin A interactor lost when tested against the panel of 83 lamin A mutants (**Table 4**)  Summary of variant panel tests, by candidate. ContinuedDB-CCNG1DUSP13FAIMLMNALMNB1LMNB2MORF4L1MTHFD2PNKPTCEANCTCEB3TMEM199TMPOTOR1AIP1ZNF3ZNF439ZNF440ZNF69n = 18AD-CCDC120PIAS2n = 3ABCA9ANXA6C12orf48C4orf6CENPPCETN3DDX43FAM164CFCER1AGIN1MYADMPKD2RANBP9RGS18SEC22ASENP2SIAH1SLC30A8SPANXCSPANXDSTAC2TM4SF20TMEM74UBE2Q1ZNF138ZNF569n = 31ARL6IP1CCDC155IFFO1KPNA6PCNARTN4n = 7AGTRAPC20orf141CREB3DERL1RTN1RTN3n = 10
Genes (56): SIAH1, PIAS2, PKD2, FCER1A, UBE2Q1, GIN1, ABCA9, ZNF439, CCDC120, DDX43, DERL1, RANBP9, ZNF138, TCEANC, ZNF3, RGS18, IFFO1, AGTRAP, SLC30A8, SEC22A, MYADM, CETN3, RTN1, C20orf141, TMEM74, RTN3, FAIM, ZNF69, TOR1AIP1, CREB3, LMNB2, LMNB1, SENP2, CCNG1, ARL6IP1, VMA12, LMNA, ELOA, TMPO, KPNA6, TM4SF20, STAC2, KASH5, SPANXC, ZC2HC1C, ZNF440, CENPP, SPANXD, RTN4, PARPBP, PCNA, ANXA6, ZNF569, MORF4L1, MTHFD2, PNKP

Column: supp_E14-02-0733v1_mc-E14-02-0733-s01.xlsx-Suppl_Table_1B-Supplemental_Table_1B
Caption: Supplemental Materials
Genes (47): C20orf141, PCNA, TRMT2B, NLE1, RTN3, TOR1AIP1, BTN3A3, SLC26A3, CARD9, CMTM5, TRIM39, DERL2, RTN1, MYOT, MAPRE2, SYCE1, REEP6, RABAC1, DERL1, FAM9B, CARNMT1, RTN4, OSTF1, CREB3, KPNA1, AGTRAP, RAC1, KPNA6, UNC45A, TAX1BP3, LMNA, PCOLCE, KRT6A, KCNS2, IFFO1, ARL6IP1, MEOX1, KCNE1, CCDC120, R3HDM2, SFXN2, NDC80, KASH5, AKAP8L, MEOX2, PIAS2, KPNA3

Column: supp_E14-02-0733v1_mc-E14-02-0733-s01.xlsx-Suppl_Table_1B-Unnamed_2
Caption: Supplemental Materials
Genes (60): SPIRE1, SLC6A12, PIK3R2, COL26A1, TRIM39, ZKSCAN1, PCOLCE, RTN1, CTPS2, AGTRAP, KPNA3, UBXN4, DHRS4L2, C12orf42, KRT6C, CCDC120, ADAM2, TIMM50, KPNA6, NUP62, APPL1, USP16, MAPK8, COL11A1, ARL6IP1, PCM1, BTG3, PIAS2, CREB3, REEP6, SCARA3, RRM2B, CMTM5, YIF1B, SYCE1, LCA5, INHBC, RNF139, GOPC, KPNA1, TP73, NOL10, DERL1, RRM1, JUN, FAM9B, RTN4, C20orf141, BROX, KASH5, RTN3, LMNA, IFT56, ECD, PRPF3, STX4, FHIP2A, RABAC1, MEOX2, GLP1R

Column: supp_E14-02-0733v1_mc-E14-02-0733-s01.xlsx-Suppl_Table_1B-Unnamed_4
Caption: Supplemental Materials
Genes (23): REEP6, SYCE1, PIAS2, AGTRAP, KPNA6, FAM9B, CMTM5, KPNA3, CREB3, RTN1, KASH5, CCDC120, LMNA, MEOX2, DERL1, RTN4, PCOLCE, ARL6IP1, C20orf141, RTN3, TRIM39, RABAC1, KPNA1

Column: supp_E14-02-0733v1_mc-E14-02-0733-s01.xlsx-Suppl_Table_1B-Unnamed_6
Caption: Supplemental Materials
Genes (84): PCOLCE, DHRS4L2, GOPC, RTN1, COL11A1, KASH5, RTN3, RTN4, MYOT, TP73, TAX1BP3, RABAC1, AKAP8L, CTPS2, FAM9B, PCNA, IFT56, KCNE1, ARL6IP1, C20orf141, MAPK8, FHIP2A, USP16, CMTM5, LCA5, KRT6A, SPIRE1, RRM2B, GLP1R, DERL1, C12orf42, BTN3A3, IFFO1, KCNS2, OSTF1, MEOX1, DERL2, AGTRAP, CREB3, NOL10, COL26A1, BROX, MEOX2, NDC80, SCARA3, CCDC120, ECD, JUN, TOR1AIP1, TRMT2B, TRIM39, NLE1, YIF1B, SYCE1, KPNA3, SFXN2, UNC45A, PIAS2, R3HDM2, RRM1, RNF139, REEP6, STX4, CARD9, PRPF3, MAPRE2, RAC1, UBXN4, ADAM2, APPL1, LMNA, TIMM50, CARNMT1, BTG3, KPNA1, ZKSCAN1, KRT6C, NUP62, SLC6A12, KPNA6, PCM1, PIK3R2, INHBC, SLC26A3

Column: supp_E14-02-0733v1_mc-E14-02-0733-s01.xlsx-Suppl_Table_1B-Unnamed_9
Caption: Supplemental Materials
Genes (434): C5, BYSL, UBE2Q1, IGFBP5, BNIP3, LAT, TMEM86A, ROGDI, NRM, TMEM11, VAMP5, HMOX1, SMIM11, YIPF1, SGMS2, SMARCA2, FARS2, NTAQ1, SLK, TNFSF12, SLC30A3, NTN4, MFAP1, GIMAP5, SNAP47, VKORC1L1, VAMP4, GJB1, NKG7, DCBLD2, ZNF444, FDFT1, CPNE3, CRY2, PMP22, RMDN2, JAGN1, ZNF20, ZNF490, ADGRE2, VAMP1, ELOA, PDE6D, DDX24, STRN, CYB561, AQP5, ETS2, EXOC8, TRIM26, SFTPC, OSBPL8, MIP, MYADM, LRP10, ZNF440, SERP1, C10orf62, SLU7, COX14, LPAR3, CD52, ACAA1, APPL1, TCEANC, TMEM222, SLC2A3, RUSF1, SLC30A8, F2RL1, PTPN9, SEC22B, CD302, STX5, VTI1B, TMEM120B, MIA3, CYB561D2, STX12, ZMYM6, DEFB127, LMNA, FCER1G, PAQR5, TMEM38B, GPR25, TFRC, SFXN5, STX6, SERPINE1, SLC35A1, ABCA9, LMBR1, ARLN, TOR1B, TMEM51, MYBPHL, GAST, TMEM106A, VAMP2, CFHR5, STAC2, FAM3C, STX3, GALNT2, KCNK13, ZNF138, HMOX2, SELENOK, SLC41A2, TMEM230, SIAH1, SPANXA1, SCARB2, TMEM201, C11orf24, USE1, ZC2HC1C, ALG8, TMEM74, CGRRF1, TDO2, MCM5, CMTM7, CLDN10, KDM6A, GIN1, RPRM, FXR2, INSIG2, CTSA, TMEM234, LVRN, CLCN7, SLC27A3, MALL, GJB2, POLK, SMAD1, ARL6IP1, ZNF25, LHFPL5, AIG1, FAM3A, SLC1A1, HACD2, TPMT, VAMP3, TMEM41A, PRNP, CLDND2, IMPG1, FCER1A, FAXDC2, SPANXA2, USP20, MS4A1, ITGAM, LEPROTL1, CCNG1, SPANXD, CDS2, TTPA, CLEC1A, TCEA2, SLC30A2, OTUB2, C3orf52, CYBRD1, YIPF6, RASGRP3, ENTPD3, NCOA7, COMT, RTP3, IFIT2, STARD3, PNKP, MAL2, TECR, KLHL42, MMGT1, PLD1, SYNGR1, CXCL14, APMAP, AOC3, TNFRSF9, KANK2, ATP6V0C, NINJ1, SLC35B4, TGIF1, IZUMO2, KCNK1, CD72, GOSR2, CXCL16, PERM1, GJB5, FAM161A, ZSCAN12, GYG1, DDX43, SLC50A1, SLC13A3, SYS1, GEM, ASPH, PRELID3A, TSPAN7, LNX1, CCDC120, ZNF569, TUBA1B, SLC35E4, C1QTNF1, VKORC1, SACM1L, ANXA6, FETUB, HCK, ATP6AP2, TMEM187, BET1, APOA2, MUTYH, EHHADH, ADAM33, NAT8, TMEM218, TMEM140, TSPAN33, WASF1, DNAJC30, CNIH3, NIPAL3, DUS3L, TMEM128, MTHFD2, LIMS2, PLLP, SYT6, ORMDL3, ZNF559, VPS39, TMEM43, ATAD2, MORF4L1, ACOT7, BNIP3L, TMEM54, BRICD5, EDDM3B, TMEM203, CCDC185, UBE2Q2, MMD2, CD68, TRAM1L1, SLC7A1, ZNF3, SH3RF2, NINJ2, NDRG4, SENP2, NAIF1, ATP6V0B, APOD, TMPRSS4, GOLT1B, CACNG1, SLN, TMEM65, NSG1, TMEM14A, CLCA4, TMEM86B, DPY19L3, GRM2, SLC35A4, AQP10, UBE2U, SLC35B1, TNMD, STX8, LMO4, FXYD6, MGST3, FA2H, CLEC4A, SH2D1B, GPKOW, SLC38A7, PARPBP, AQP1, SCN1B, SYPL1, TMEM42, MX2, STX7, ABCA3, RGS18, JPH3, CYBC1, TMEM252, HTR2A, TMEM60, TAP1, RTP2, UNC50, LMNB1, LGALS9B, CENPP, SCARA3, KANSL1, VSTM1, PNLIPRP1, TSNARE1, USP2, PLCXD1, TMEM107, FXYD3, RHPN1, PKD2, BNIP2, SBDS, CETN3, CNIH4, TSGA10, TMEM14B, SEC22A, GIMAP1, LNPEP, CHST1, CMTM3, DOLK, NAB2, STX4, PLPP4, PLP2, RANBP9, CMTM5, ZNF99, VMP1, UPK2, SMCO4, BCL2L2, TMEM243, SPANXB1, TMEM109, ZNF439, RHAG, WFDC2, PLP1, PLN, NEU1, SYT11, TNFRSF10C, SERP2, AQP3, SLC47A1, CLDND1, TMEM14C, ARHGEF16, SPN, LMNB2, ALG3, CD81, BTN2A2, PIK3R2, EIF3G, TNF, FATE1, TMEM267, KPNA4, TOR1AIP1, CLN6, SLC61A1, ZDHHC24, LCP2, SH3BGRL2, UBQLNL, SERINC1, GYPB, ADGRG7, TSPAN2, GPR108, SEC61G, KIAA0825, CYSTM1, FAIM, CSGALNACT2, UPK1B, NALCN, TM4SF20, USP15, MAL, ITM2B, ERG28, PGAP2, APOL2, ASGR1, TMEM208, LAMB1, SPANXC, LGALS2, COL8A2, TMEM115, MGLL, CYB5B, SPG21, SLC2A5, TMPO, GML, SFT2D2, MARVELD1, ORMDL1, WDR7, LRAT, ZDHHC15, KIF12, IDO1, DAAM2, ZNF69, NCAPG, TRIM39, CWF19L2, THBD, AGTRAP, SNORC, HACD1, DMTN, FAABTP

Column: supp_E14-02-0733v1_mc-E14-02-0733-s01.xlsx-Suppl_Table_1B-Unnamed_11
Caption: Supplemental Materials
Genes (419): TERB1, RTP2, GALNT2, TSPO, SLC35B1, APOC3, KPNA2, KLHL42, STRN, LAT, SPANXC, SLC19A3, C11orf24, LCP2, FAIM, NIPAL3, LEPROTL1, SLC37A4, CCHCR1, KIF5B, CACNG7, LPAR3, PRKAR1A, ZDHHC15, SLC35B2, CYB561A3, COMT, C5, PLPP4, TNMD, UBE2Q2, ISX, VMA12, RBM10, VKORC1, CYB561, ASGR1, CFHR5, CMTM5, THBD, LAPTM5, C1QTNF1, CETN3, TMEM128, TMEM208, LMNB1, CD302, ELOA, MFAP1, TMEM100, PTER, SLC2A3, GYPA, ACOT7, BTN2A2, STX7, ADAM33, B4GALNT2, IFIT2, TAP1, ZNF20, USE1, TMEM51, RFX3, CLDND2, ACTN3, ZNF440, TM4SF20, UNC50, IGFBP5, TECTB, PAQR5, CMTM3, MIP, KIF12, SERP1, DDX24, EMD, TCEA2, TCEANC, VAMP2, ZBTB26, IZUMO2, TRIM39, TMEM86B, SGMS2, HCK, ZNF559, ADIPOQ, SYNGR1, PNLIPRP1, ZNF566, KLHL40, TMPO, HACD1, TPD52L2, PLEKHO2, VTI1B, MGST3, ARHGEF16, CYBRD1, ATF7, CLEC4A, RUSF1, FA2H, TRAF3IP3, TYRO3, MMD, ADGRG7, SPANXB1, TMEM65, IMPG1, TOR1AIP1, CD72, TECR, MORF4L1, AIG1, ZSCAN12, ACAA1, MGAM, KCNK13, SYPL1, PRNP, CSGALNACT2, GJB2, TMEM140, ITGAM, BET1, TMEM14C, AGPAT4, ATP6AP2, RTP3, ATG2B, TUBA1C, ERG28, ZDHHC24, TSPAN33, BNIP3, TMEM86A, ORMDL2, GRM2, DBNDD2, PSMA4, HMOX1, FAXDC2, ATP6V0C, CRY2, VMP1, NCOA7, ATAD2, SMARCA2, UBE2U, SNORC, TMEM42, LRP6, ZNF138, MRAP2, SYS1, GAST, FAM90A1, TMEM60, CYB561D2, FAM161A, ZCCHC7, VAMP1, RPRM, TMEM218, ALG3, FASTKD3, CMTM7, SH2D1B, SFTPC, TSPAN15, CD3E, MX2, JAGN1, EXTL3, NAB2, SPANXD, APOD, COX14, TMEM176A, SERP2, AQP1, UBQLNL, CENPP, SLC2A5, CLDN4, ZNF439, PPFIA1, GOLT1B, ARV1, PIK3R2, TNFRSF10C, THADA, SCARA3, OTULINL, USP20, CLCA4, SCN1B, TMEM243, TTL, SPANXA1, USP2, ZNF69, TMEM222, NKG7, ARLN, SLC38A7, KAT5, ITGAX, BCL2L2, GPR25, SLC35A1, INSIG2, SLC7A1, ZNF3, SLC35E4, GJB5, LMNB2, TMEM230, LIMS2, ZNF300, LGALS2, C3orf52, SPG21, CCDC185, PSG9, LVRN, MARVELD1, EHHADH, DNAJC30, FXR2, KTN1, NINJ2, SCRG1, MAL, NTAQ1, RAB30, ADGRE2, AOC3, CD81, TMEM107, NALCN, KDM6A, LRP10, TRAM1L1, GOLM1, VAMP4, AQP5, VAMP5, RAB3IL1, LMNA, TMEM14B, SLN, CGRRF1, SIAH1, ZNF444, SLC35A4, FCER1A, PTPN9, DOLK, TMEM14A, DPY19L3, ZNF329, TMEM38B, VSTM1, STAC2, PLN, TMEM43, PGAP2, BNIP2, SMAD1, PNKP, TMEM109, TSPAN7, CD47, GYG1, SEC22B, NRM, MYADM, GYPB, STX3, VAMP3, LRRC19, BYSL, PRELID3A, SYTL4, COL8A2, CTSA, APMAP, SYT6, PLP1, ZC2HC1C, CYBC1, MYBPHL, SLC29A2, CACNG1, ENTPD1, WFDC2, CDS2, SLC61A1, FXYD3, LNX1, SLC35B4, RAB10, BNIP3L, SLK, MGLL, SCAMP4, SLC25A10, TMEM11, STX12, TFRC, RANBP9, YIPF6, STX6, TSNARE1, PEX16, TESK1, TMEM120B, SLC13A3, HMOX2, ABCA3, ZBED4, ROM1, PGRMC1, PLCB4, SLC1A1, DUS3L, SKA2, STX8, SBDS, PLP2, MIA3, TMEM41A, KCNK1, CYB5B, MALL, TSPAN2, CXCL14, SLC30A8, LMBR1, STX10, DDX43, SPANXA2, ZNF19, CLEC1A, SLC41A2, TMEM106A, SMAGP, NAPB, BRICD5, ORMDL1, SELENOK, STX4, OSBPL8, STX5, SH3RF2, SLC27A3, ALG8, TMEM203, TPMT, ZNF99, LIX1, SLC30A6, CLDN10, MTHFD2, PMP22, FAM3C, APOA2, ABI3, CLPB, AQP10, TNF, GIMAP1, TNFRSF9, TMIE, SLC35E3, SENP2, ABCA9, C3orf62, FAM3A, SFT2D2, TMEM234, TMEM201, CXCL16, MAP2K6, CNIH2, BIK, GIMAP5, NAT8, PLPPR2, ITM2B, ACTN2, CCDC120, APOL2, SLC67A1, ZNF564, EDDM3B, ENTPD3, FUNDC2, FXYD6, PLLP, DEFB127, GOSR2, SPN, STARD3, RBFA, EXOC8, KCNK16, UPK1B, UBE2Q1, MCM5, NDRG4, SNAP47, CWF19L2, KDM1A, NSG1

Column: supp_E14-02-0733v1_mc-E14-02-0733-s01.xlsx-Suppl_Table_1B-Unnamed_13
Caption: Supplemental Materials
Genes (316): CYBRD1, ATAD2, TMEM243, VSTM1, SBDS, INSIG2, TMEM43, GIMAP5, ARHGEF16, CDS2, CMTM3, CXCL16, SLC35E4, ZNF559, GOLT1B, WFDC2, MIA3, UNC50, TMEM106A, UBE2Q1, ACAA1, TMEM14B, TMEM51, CCDC120, ALG8, RUSF1, MX2, VAMP1, BNIP3, RTP3, TSPAN33, DDX24, MARVELD1, TFRC, SPANXC, ABCA3, MCM5, KLHL42, ITM2B, ASGR1, TMEM65, OSBPL8, FAXDC2, CGRRF1, ZNF138, TMEM222, UBE2U, ALG3, NAB2, PGAP2, USE1, CSGALNACT2, SLC41A2, C1QTNF1, IMPG1, TMEM109, NRM, KCNK13, ZNF3, TMEM42, MFAP1, TSPAN7, TCEANC, VMP1, ERG28, PRNP, TMEM86B, SFTPC, TNFRSF10C, APOA2, MAL, TRIM39, GYPB, C5, TMEM201, FXYD6, LMNB1, IZUMO2, HCK, SCN1B, NALCN, AQP10, CWF19L2, SIAH1, CLDN10, CD302, CRY2, CYBC1, RTP2, LEPROTL1, LMBR1, FAM3A, SMAD1, FXR2, PTPN9, LRP10, DNAJC30, STX12, EDDM3B, MGST3, TNFRSF9, ZSCAN12, SLC2A3, C11orf24, TMEM234, GALNT2, NCOA7, CD81, SGMS2, MORF4L1, SPANXD, TRAM1L1, KCNK1, SLN, STX3, SNAP47, SYPL1, SPANXA1, PIK3R2, VAMP3, STX7, LCP2, ABCA9, VAMP4, PLP2, BTN2A2, ATP6V0C, MGLL, LNX1, NSG1, HACD1, ZNF20, CMTM7, TMEM107, SELENOK, AQP1, TM4SF20, SLC61A1, APOL2, MYBPHL, SLC2A5, TMEM208, SH3RF2, ZNF99, ELOA, TECR, BNIP2, TNF, SLC35B1, SLC35B4, TMEM60, CLEC1A, SCARA3, ZDHHC15, CLCA4, ZDHHC24, CLEC4A, PAQR5, SLC35A1, CMTM5, BET1, LIMS2, TMEM128, TMEM38B, SLC7A1, YIPF6, SLC35A4, NKG7, ITGAM, APOD, USP20, DPY19L3, PNKP, ZC2HC1C, NAT8, CENPP, CYB561, COX14, PNLIPRP1, KIF12, STX4, CYB5B, TOR1AIP1, FAM3C, ARLN, SEC22B, MYADM, PLN, RANBP9, PLP1, SH2D1B, GRM2, ENTPD3, LPAR3, CETN3, LGALS2, SLC1A1, GAST, TMEM86A, ZNF439, MIP, NINJ2, ORMDL1, STX5, DUS3L, SLC30A8, GJB2, TPMT, SPANXB1, BCL2L2, LMNB2, LVRN, CLDND2, UBQLNL, SPN, GJB5, VAMP5, COMT, STRN, CD72, ZNF440, GYG1, BYSL, FA2H, MTHFD2, SENP2, KDM6A, HMOX2, PLLP, DOLK, STX6, UBE2Q2, CFHR5, ACOT7, ADAM33, VKORC1, SMARCA2, EHHADH, NTAQ1, SYNGR1, THBD, HMOX1, CCDC185, SPANXA2, TMEM11, TMPO, UPK1B, VAMP2, MALL, SYT6, SERP1, SLC13A3, USP2, SLK, TCEA2, TMEM140, ADGRG7, TAP1, ZNF444, TMEM41A, AOC3, LAT, BRICD5, NDRG4, FXYD3, STAC2, TMEM120B, IGFBP5, SNORC, BNIP3L, TMEM203, VTI1B, DDX43, ATP6AP2, TNMD, TMEM230, SLC27A3, EXOC8, DEFB127, TSNARE1, SYS1, GIMAP1, PLPP4, SERP2, AIG1, SFT2D2, JAGN1, STX8, SLC38A7, CXCL14, CYB561D2, ZNF69, AQP5, APMAP, C3orf52, CACNG1, ADGRE2, FAIM, RPRM, PRELID3A, GOSR2, IFIT2, STARD3, GPR25, COL8A2, LMNA, TMEM218, TMEM14A, TMEM14C, FAM161A, SPG21, CTSA, NIPAL3, FCER1A, TSPAN2, PMP22

Column: supp_E14-02-0733v1_mc-E14-02-0733-s01.xlsx-Suppl_Table_1B-Unnamed_15
Caption: Supplemental Materials
Genes (537): NCAPG, PERM1, TOR1B, CCDC185, PSMA4, RAB3IL1, IZUMO2, LIMS2, CLDND2, BET1, CD81, MTHFD2, NIPAL3, NINJ1, SPANXD, FASTKD3, VTI1B, NINJ2, GPR108, TMEM128, SPANXB1, TSNARE1, MORF4L1, TMEM42, TMEM109, CYBRD1, ADIPOQ, PRELID3A, TMEM65, ZNF99, ZDHHC24, FAM3C, DCBLD2, RGS18, TMEM74, BYSL, YIPF6, CTSA, CLCN7, KTN1, SLU7, GPKOW, FXYD6, DBNDD2, NAB2, AGTRAP, RAB30, LGALS9B, HACD2, C5, STX12, LAPTM5, SERPINE1, STX7, VAMP2, CD47, SLC38A7, PNKP, RBM10, SERP2, ADAM33, CNIH2, THBD, CYB561, AOC3, SYT6, CD52, TMEM187, CXCL14, CSGALNACT2, ZNF3, RBFA, NALCN, ABI3, DMTN, SLC25A10, OTUB2, TOR1AIP1, TMEM107, APOA2, TMEM208, WDR7, PLN, ARHGEF16, TSPAN7, GAST, MCM5, PTPN9, PIK3R2, SLC30A2, KANSL1, AQP3, MYADM, BNIP3L, CLEC1A, TMEM222, TNFSF12, CYB5B, TUBA1B, SEC22A, SLC29A2, ORMDL3, CYSTM1, SLC50A1, STX6, TFRC, ZNF490, UBE2Q2, RHPN1, CLN6, FAM161A, EDDM3B, SNAP47, ZNF439, TSPAN15, ZDHHC15, SLC35B4, ITGAM, CHST1, FDFT1, LNX1, MIP, PNLIPRP1, TESK1, MX2, SENP2, TMEM14B, MYBPHL, TSGA10, RMDN2, NSG1, EMD, SLC2A5, SACM1L, CLPB, RASGRP3, STX4, SLC2A3, MGLL, NDRG4, TMIE, ZNF25, KCNK16, ACTN3, EXOC8, NAPB, PLLP, RHAG, SLC27A3, LMO4, GEM, STRN, SPN, HACD1, MAP2K6, SLC41A2, JAGN1, STX3, APOD, SMARCA2, SLC7A1, STX5, SLC35E4, SLC35E3, CD302, FATE1, MGST3, PLD1, BTN2A2, KAT5, TCEANC, ROM1, C10orf62, PLCXD1, ZBED4, APOC3, FAM90A1, PMP22, NTAQ1, NAIF1, GALNT2, CACNG7, ACTN2, SLC61A1, ASGR1, FAM3A, MIA3, SERP1, COX14, TNFRSF9, HMOX1, AGPAT4, LHFPL5, TTPA, CYB561A3, TYRO3, GIMAP1, FA2H, KPNA2, TMEM100, NEU1, PGRMC1, CDS2, SH3RF2, ENTPD3, TERB1, ATP6V0C, UBE2Q1, FCER1G, TMEM43, TMEM201, SCN1B, RFX3, TRAF3IP3, LEPROTL1, SMAD1, TMEM60, CMTM7, TMEM11, SLC19A3, KIF5B, ETS2, SLC37A4, ISX, SIAH1, SPG21, TSPAN33, CENPP, EHHADH, APOL2, ATG2B, MFAP1, TCEA2, SYTL4, UPK2, GRM2, ZNF559, SLC35B2, PLP1, PLP2, FUNDC2, NCOA7, TMEM38B, MMD, CPNE3, ZNF440, ZSCAN12, SLC35A1, TAP1, KLHL40, SCAMP4, ZNF20, GOSR2, ADGRG7, ORMDL1, SPANXC, PARPBP, TGIF1, PLPPR2, RTP2, TMEM267, TNF, BCL2L2, DDX43, KIAA0825, TPMT, LMNB1, DNAJC30, JPH3, ENTPD1, LAT, TSPO, GPR25, CMTM5, TMEM234, C3orf52, TUBA1C, MRAP2, SKA2, STAC2, CCHCR1, FAIM, CNIH4, TMEM14A, GIMAP5, LGALS2, PTER, LPAR3, NTN4, MMGT1, TMEM230, LMBR1, ALG8, SFTPC, GML, COL8A2, CD68, KDM6A, RTP3, POLK, TRIM39, TMEM243, PLCB4, SH3BGRL2, LRAT, SMAGP, TDO2, PPFIA1, ZMYM6, PLEKHO2, KCNK13, SYT11, SLN, TMEM140, TMEM218, F2RL1, MALL, TMEM120B, SCARA3, UNC50, DAAM2, SYS1, TMEM176A, FAABTP, IDO1, UPK1B, ARV1, USP15, CCDC120, DDX24, FXR2, LMNA, TRIM26, RAB10, RUSF1, SPANXA2, NKG7, RPRM, LMNB2, DUS3L, CCNG1, CXCL16, VSTM1, SMIM11, VKORC1, SLC67A1, SCARB2, ATF7, ZNF19, PGAP2, ABCA9, VAMP4, CGRRF1, SLC30A6, OTULINL, LAMB1, LRRC19, BNIP3, ZNF329, TMEM41A, KANK2, IGFBP5, TECTB, VMA12, PDE6D, MARVELD1, ARLN, WASF1, UBQLNL, GYPA, CLDND1, OSBPL8, PRKAR1A, AQP5, LVRN, VPS39, B4GALNT2, C1QTNF1, MMD2, THADA, CYB561D2, SLC13A3, SLC30A8, TMEM86A, ATAD2, MUTYH, PSG9, GJB2, GOLT1B, ZNF444, GJB5, TMEM106A, SYNGR1, SLC47A1, AQP10, FETUB, CD3E, GJB1, LRP6, YIPF1, MAL2, SFT2D2, BIK, PRNP, WFDC2, AQP1, GYPB, TMEM252, CLCA4, SBDS, KLHL42, ZNF566, CFHR5, ATP6AP2, BNIP2, ZNF564, KPNA4, ACAA1, ASPH, SLC1A1, ARL6IP1, SH2D1B, TMEM54, LRP10, DOLK, CETN3, ZCCHC7, ANXA6, STARD3, EIF3G, TSPAN2, LIX1, SELENOK, TRAM1L1, ADGRE2, ERG28, ZNF569, CACNG1, CLDN4, MS4A1, STX8, TMPRSS4, TMEM86B, USP20, ZNF69, LCP2, SFXN5, SLK, STX10, UBE2U, SERINC1, APPL1, SMCO4, INSIG2, FXYD3, SLC30A3, TECR, KDM1A, MGAM, SEC61G, EXTL3, GIN1, FARS2, SLC35A4, TMEM203, FCER1A, KCNK1, ZNF300, SPANXA1, NAT8, PKD2, ACOT7, TNFRSF10C, ZBTB26, ROGDI, SCRG1, USP2, VAMP3, GOLM1, GYG1, TM4SF20, TMEM51, ORMDL2, SYPL1, NRM, VAMP5, PAQR5, ALG3, ELOA, RANBP9, KIF12, PEX16, ITM2B, COMT, TNMD, FAXDC2, LNPEP, TTL, TMPO, CLEC4A, ABCA3, AIG1, CNIH3, C3orf62, USE1, CMTM3, TMEM14C, ZNF138, HCK, ITGAX, CWF19L2, SLC35B1, C11orf24, TMEM115, CLDN10, PLPP4, VAMP1, MAL, TPD52L2, HTR2A, DPY19L3, ZC2HC1C, HMOX2, IFIT2, SGMS2, BRICD5, CYBC1, VKORC1L1, IMPG1, CRY2, VMP1, DEFB127, SEC22B, ATP6V0B, APMAP, SNORC, CD72
